Source: Rummagene, which extracts columns of genes from supplementary tables. Genes are given as human symbols even where the study used another organism, and not in the table's order.

Genes (1277): LDB2, SLC4A2, PELI1, RELB, UBALD2, OSER1, ADPRS, KLHL24, ARL8A, PES1, KDM7A, CALCOCO1, SRSF11, FOSB, SMAD7, TIMP1, EZH2, INF2, RCAN1, TRIP10, LTBP3, SLC39A13, PPP4R3A, PPP1R18, NCS1, CLASRP, HPCAL1, RPS18, TCEAL9, SIRAL2, GGA3, YES1, SERTAD1, ZMIZ1, PDGFB, MTHFD1L, YEATS2, NECAP2, MED12, CLUH, PRCC, LACTB, MAP4K4, STC2, DENND4B, DKK1, SMARCC1, ADAMTS18, DOCK4, BUD23, IPO7, KIF1C, STX1A, AFAP1, MGP, RAF1, ZNF513, NRBP1, R3HDM4, SLC39A14, IRF2BPL, NSMF, AMPD2, UBC, WAPL, UBXN1, YJU2B, CAPN2, AUP1, SEC24B, RND3, LAMTOR5, BTN2A1, RHOJ, DEDD, SOX4, WASL, BCAR3, RNF4, TAF1D, IMPDH1, CTTN, SNX9, ALDOA, ZNF581, WDR26, VASP, NPIPA9, EIF2A, RPL15, RAPGEF1, PDLIM4, MAX, PALM, KDM6B, MTMR6, AP2A2, CCL2, PLCG1, GRAMD1A, CCAR2, FBXW11, RAP1A, SEC14L1, TNFAIP1, GNL2, SSU72, INHBA, SLC35F2, RC3H2, NXT1, PMP22, RING1, MBNL2, TNIP1, HIPK3, DENND5A, PCBP2, PXN, CXCL2, EFNA1, PDCD6IP, RAB8B, SLC25A32, BTG3, BMP2, CDC16, SGK1, SIGIRR, RAC1, LIMS1, WDR13, CLIC1, EIF4A2, STAT6, DDAH2, ANKRD37, UBXN6, VCAM1, JAG1, ZFP36, PTK2, NFKBIB, ARF6, FOXP4, SOCS3, FADS3, SDCBP, PVR, RARA, CDV3, TNIP2, NARF, CIC, KPNA4, ABR, PRPF39, PPP1R15B, FGFR1OP2, POGZ, SIRT1, EIF5B, PFKL, MTMR12, HMGA1, SPIRE1, SACS, CCDC9, TPR, HSD17B14, YBX3, RNPS1, EIF3B, GPRC5A, TYK2, HILPDA, RNF126, ADGRG1, DNM2, CCN1, TNFRSF12A, LRIG3, RPS6KA4, NCBP3, PNPLA6, NRBF2, FOXP1, ACBD3, AP5Z1, PGGHG, CDK10, PTPRK, ASXL1, B4GALT1, MAF1, ADAM17, TBX18, ENO1, CERK, PKIG, RAPGEF2, CDK17, CCDC50, RGL2, SERINC1, TAX1BP1, BMPR2, OPTN, MCRIP1, DAXX, CORO1C, EHD4, TANK, SDC4, YRDC, SMS, FST, DENND3, KMT2E, GPR176, LUC7L, PGAM1, ANTXR2, SLC25A6, CLK2, TMEM259, BTG1, VMP1, TNFRSF10B, BCOR, TSC22D4, RIC8A, ATP6V0B, TCIRG1, UIMC1, ENO2, PDE8A, MARS1, CYP1A1, VEGFC, ELL2, UBAP1, PTPRB, DUSP14, TRAK1, DUSP6, AKAP12, DNMBP, CAB39, APH1A, SLC12A7, WASF1, SEPTIN11, ACADVL, ABL1, CDC34, SASH1, ZBTB40, VPS51, ARFGEF2, ATP6V1D, WBP2, DLST, MYO9B, PIEZO1, PPP4R2, KLHDC3, CTNNB1, ZSWIM4, EGLN1, BOD1, WDR43, MAD2L1BP, WAC, TMEM132A, LOX, PPP1R13L, RUSC2, CHD2, BASP1, EHD1, MAP1S, ST3GAL6, FHL2, CELF1, TENT4A, DDX21, MYOF, AFF4, LMF2, FOXC2, AGRN, CMTM3, CD81, RAB35, NCOR2, WDR45B, HRAS, UBE2B, GRIPAP1, STAG2, ZMYND11, WDFY1, C11orf68, NAB2, BTBD6, ANP32B, AKIRIN2, BAZ1A, SLC3A2, SYMPK, PIM3, HOMER3, BCL7B, CMTM7, KLF4, BNIP3, ZSWIM6, ABI1, PTOV1, CLIP1, ETV6, BRI3, STRN4, PMEPA1, MED15, ACVR1B, GDI1, BLCAP, CD9, TAPBP, PDS5A, VEGFA, KITLG, OTUD4, BCL10, SP100, ANGPTL4, SCYL1, CDK7, NCK2, C2CD4B, PLEKHO1, PGF, CDC42EP5, CXCL3, ABCF1, ATXN2L, GOLGA4, GRINA, HPS1, NFIL3, SEMA6B, EIF3G, RPF1, CPNE1, CCNL2, TLE2, CDKN1A, SOX17, PHF1, ARAP3, SQSTM1, ARHGEF2, EOLA2, NECTIN2, PDXDC1, HK2, RNF41, DCBLD2, ARHGEF15, ARF1, PSAP, MAT2B, PABPN1, ZMIZ2, ZFR, KDM5C, LRRC42, RALA, BTF3, DLG4, FLT1, DHRS3, AFDN, MTMR2, UBE2G2, SIPA1, HDAC3, ARRDC2, PICALM, PCED1A, GATA6, NPDC1, SF3B1, BIRC2, LXN, H1-0, NRCAM, USP12, ZNF598, NFKB1, PPP2R5B, PDLIM7, MGAT4B, MAFF, SYF2, CTIF, DLGAP4, CD59, KDM5B, TP53BP2, FAM43A, TMEM120A, RPL4, SUN1, IGF2BP1, TACSTD2, SAT1, ITPR3, ZC3H11A, ACAP3, NFKB2, SRPK2, PLXNA3, UBE2O, BRD1, DCAF5, TCF4, PLEKHG5, SAT2, SAFB2, PHLDB1, WIPI2, PDGFA, KIAA2013, MPG, PCGF3, ATF3, DCUN1D5, SAP30, UPP1, HIVEP1, POLR2H, NPEPPS, CSNK1D, PNPLA2, FLNC, NET1, FYTTD1, DDIT4, SLC7A2, ERO1A, JUNB, PNISR, MAGI1, TINF2, NEK6, FAM219A, PGAP6, SBNO2, COX7A2L, HK1, METRNL, NR4A1, CDYL2, ITCH, TMUB1, IRAK2, INPPL1, ATG4B, ERG, TMEM184B, STAT3, TAMALIN, IL4R, TIAL1, ANKRD50, KLF7, PSME2, RPS13, TCF3, EGR1, UBA2, PDLIM5, IER2, CSNK1E, EIF3E, CARD19, DOCK6, RHEB, CEP170, GATAD2A, RAD23A, USP35, CTXN1, FBXW5, FABP4, CCNL1, H3-3B, MYL6B, SNN, ATOSB, MTA1, LYPLA2, SNX4, RASA1, CFLAR, ZNF207, SLC71A1, DYNC1I2, IRF6, GTPBP6, MIDEAS, S1PR1, MYC, RIT1, ROBO3, PACS1, OTUD5, NLRP1, ADAMTS10, ZC3H7B, RPL13, PKIA, SPAG9, RANGAP1, MRC2, KLF6, HIPK1, HNRNPH1, DYRK1B, BAZ2A, PUS7, DPYSL4, P4HA2, PLA2G4A, STUB1, UBALD1, PGM2L1, GARRE1, PLOD3, CNRIP1, USF2, P4HA1, FSTL3, PNP, DDX39B, CYSTM1, CD2AP, KLF3, RB1CC1, BCAR1, GNL3, FCGRT, POR, RFTN1, PATL1, PIM1, RELA, TXNDC5, EIF2S3, STAT5B, SNAI1, NR1H2, CDC37, ADAMTS1, CSF2RB, TRIP12, UBE2J2, ELOA, FNDC3B, ZBTB4, BYSL, FAM120A, PLXNA2, PELP1, SPSB1, FOSL1, TBCA, GOLGA8A, GPSM1, FNBP4, RBM22, MCM7, LRIG1, CRTC2, PPIL4, PAIP2, DDAH1, CSGALNACT2, EVA1B, CSNK2A2, REST, TCEAL4, UAP1L1, PAFAH1B1, CHIC2, RND1, DVL3, RASIP1, DMPK, SRSF4, SETD5, ADAM15, TBC1D9, ETS2, GUK1, COL5A2, CPOX, PTP4A1, DPP7, RIMKLB, HNRNPH3, RNF7, SNAPC1, HHEX, EIF3M, GNB2, FAAP100, NAV2, LONP1, PRRC2C, BHLHE40, ADSS2, FHOD1, HDGFL3, PGK1, BOK, SLC2A3, ESM1, LITAF, MAP1LC3A, RALY, TNFSF15, PXDC1, HIGD2A, HMGN3, RBCK1, SUPT5H, TRIM47, ANKRD10, TGFBR2, GBE1, EFHD2, BBC3, MARK4, PLPP3, CD99, GTPBP2, STARD3NL, HDAC7, REPIN1, MARCHF5, MYO10, ZNF358, DAPK3, WSB2, GAS6, SF3B2, KAT2A, TMEM69, GPBP1L1, ARHGAP31, PUM1, UBR4, CAMK2N1, ATP13A3, PRPF40A, MEX3A, RAD23B, FEZ2, TCF12, TSSC4, DYNC1LI2, VAPA, ENTR1, UHRF2, EMD, CEACAM19, DHX40, SGSM2, TSPAN3, SSH1, CMTM8, EMP1, MAP2K3, LRRFIP2, DEF8, UBR5, TOX4, MYO1E, TOMM34, HLA-E, QKI, ARPC4, DDIT3, GPI, GNB1, YARS1, TNFRSF25, HES4, FAM50A, SMAD3, RAB18, DELE1, VDAC2, GOLGA2, ESAM, FBLIM1, SF1, LAMA5, SNAPC4, CDH24, TNPO2, ZPR1, STK25, BNIP3L, LTBP4, RHBDF1, TARS1, PRKCD, PPP1R3B, AXL, MMP10, FNBP1, SHKBP1, ZDHHC7, KIAA1191, BCL3, JMJD1C, WBP4, RASSF1, MAP3K11, YPEL5, MTSS1, POFUT2, VPS28, PPRC1, PFKFB3, PEA15, GIT1, CAPRIN2, TNFAIP2, SARS1, PITPNB, NOCT, GNAS, YAP1, HGS, MAP4K5, ARHGAP17, CLK1, RAB15, MYO1C, POLG, PUM2, SLC2A6, ZNF618, SHANK3, MICA, DUSP3, PLEC, CDK9, BCL6B, ULK1, STARD4, CDC42EP2, RBM25, HLA-A, RP2, AIMP1, MAPKAPK2, RRP1, SBDS, LHFPL2, PLOD2, BRPF3, PDHA1, SAMD4B, SLC17A9, MACO1, RASA3, CSK, RNF44, MOB2, CASC3, NFKBIZ, TBC1D8, PIP5K1C, SPNS2, FAM107B, JUN, PSME4, MSL3, B2M, AKAP17A, TMBIM1, RPL14, SOX7, SH3GLB2, SH2B3, TXNRD1, GLRX3, CREB3L2, SFXN3, UXT, NCOA7, RSPO3, CIZ1, TRABD, CTNNA1, NDEL1, LYPD1, USP10, NOAZFP, TGFB1I1, ATN1, PPP4R1, IST1, GOLPH3, PIH1D1, LAMA4, TIPE3, RIPOR1, ETS1, PPP2CB, GTPBP4, PLCB3, IER3, CALD1, PCBP1, ANO6, ARFGAP1, COL6A2, ARRDC3, TGFB2, TNFRSF1A, F3, COQ10B, VEGFB, KANK1, ANKRD28, MAFG, PTMS, COPS2, PRR14, MAP7D1, CDC42EP1, TRIM37, CXCL8, KIF13A, NR3C1, PHLDA2, IL32, PTX3, NEDD9, MSANTD3, MAPK1IP1L, MICALL1, RPS20, EEF1A2, DAZAP1, RAB11FIP3, GNG5, CUL4A, UBE2E1, SSBP4, RRAS2, TRIP6, LATS2, RBM39, CCDC85B, FRMD4B, SHMT2, PRXL2B, HMOX1, NUMB, IVNS1ABP, NFATC4, SERPINE1, NDRG1, OGFR, CPSF1, CD63, UCK2, CNPPD1, RAI14, NFATC1, SYNJ2, NAP1L1, WWC3, CENPT, TNFAIP3, STK38L, HNRNPL, BCKDK, UBE2R2, PTGS1, CNN3, AKAP8, ARLN, PTGIS, MEF2D, ATP2B1, PPFIBP1, CARD11, FTH1, CAMLG, GATAD2B, DLC1, FOS, ITGAV, NELFE, MEF2A, EIF4B, IL6, SMTN, IFNGR1, ATF5, ICAM1, JUND, CAST, PLAUR, SPOCD1, RBM5, SH3GL1, ARSJ, MOB3A, FEM1B, SLC7A11, ZEB1, ZFAND5, CLDND1, CTTNBP2NL, WWTR1, ZFP36L1, CHMP1A, FCHSD2, ADM, BMP6, CGGBP1, ALKBH5, ZFAND3, EEF2, LENG8, LMBR1L, ACKR3, PPP1R14B, ANKZF1, TGFB1, HDGF, TCF25, DDX41, KDM2A, MUS81, SLC2A1, PTMA, ELF4, WDR75, TRIR, NLGN2, PNRC1, TPT1, SAMD1, C1orf122, ANKRD1, MRGBP, PGM2, TOR4A, OGA, ECPAS, RELL1, PLEKHM2, MCL1, FHL3, BRD4, DENND11, YY1, AKT3, EIF1B, SWAP70, MAP2K1, MAPK6, GRPEL1, CSRNP1, VIM, KBTBD2, RTCA, ABCC1, C20orf96, MACF1, TICAM1, RNF5, BPGM, TCERG1, VDAC1, EPB41L3, STING1, SMG5, MAFK, ARHGAP24, RANBP9, RASSF8, SEC24A, ITGA2, PRNP, LYL1, SLC25A39, CCSER2, WWC2, YPEL3, INTS11, GNL1, SDE2, MMS19, PEAR1, NAT9, MYO1D, RNF11, SAMD8, MCAM, ARL16, GLUL, RHOB, LRRFIP1, HIF1A, NELFCD, PLSCR4, NFKBIE, SELE, PLEKHG2, IGF2BP2, ZDHHC8, ATF4, SS18, SPATS2, POLR1D, SAV1, ADRM1, HLA-B, COLGALT1, MEDAG, TAB2, NIBAN2, ABL2, MEAF6, SAMD4A, ITSN2, CCAR1, TFPI2, PLPP4, BTBD19, SURF6, NTAN1, NFKBIA, LARS1, TES, CWC25, RNF122, SYNPO, GDF15, TTC9C, NADK, SPEN, USP25, MED10, JOSD1, HERC1, TRAF4, ZNF282, GLOD4, CHD3, STX2, POLDIP3, LMNA, SLC25A37, SIVA1, UTP4, SKIL, EGFL7, SGSM3, RAB13, BAG6, OXSR1, SERTAD3, CDK16, MTHFD2, MEX3D, JAK1, LDHA, SAP30BP, DDX56, MAPK8IP3, OGT, EXT1, VGLL4, PABPC4, CHMP1B, INSIG1, ZNFX1, WIZ, PLK3, KLF2, GNG5B, RAB7A, SELENOO, ILF3, RNF25, PHF10, FXR1, ZFP36L2, CDH5, ATP6V1B2, STX4, MAST4, ASAP1, CARS1, PMPCA, TMEM44, RNF145, MICAL2, ZYX, RAB32, RIPK2, MAPK11, SPHK1, NOP53, LZTS2, GARS1, RIN2, IL6ST, MYCT1, CCDC86, MAP1LC3B, MLXIP, HDGFL2, CXCL1, BCR, NXF1, FPGS, ACIN1, UBE2Z, ARID5A, PHC2, GPR4, PHRF1, XPNPEP1, GLUD1, PPP1R12C, CNOT12, DCBLD1, AGO2, ZBTB2, TMEM63B, MBNL1, NSFL1C, ITGA5, PLXNB2, LOXL2, KXD1, KDM3A, NDRG4, LSM14A, TMEM65, KMT5A, GID8, MAP2K2, GLA, UBTD1, DNAJC1, PPP2R2A, PALLD, GJA1, ATP6V1G1, SPRY2, ANKLE2, U2AF2, RPS2, HMGXB3, LBH, SIN3B, VEZF1, RAB5A, COPA, FOSL2, PKN1, BFAR, ARHGAP23, TFE3, RGS3, PRKD2, ARPC2, ATP5MJ, CLINT1, TNPO1, PWP1, NHERF2, ARHGAP21, EIF2S2, SLC6A8, CHTOP, ACSL4, RSL24D1, DRAP1, EIF1, TSR3, RASSF3, ACOT9, ELF1, SBF1, PODXL, MYBBP1A, INPP5K, H1-10, FNDC3A, PTGS2, RPL12, SS18L1, SLC6A6, MRPS2, USP7, PRPSAP1, MYADM, CSNK1G2, NUP62, FERMT2, GMIP, XPO6, RNF114, IFNGR2, ERRFI1, PDLIM1, DDX50, RSPRY1, ZSWIM8, RNF19B, LIMK2, RNF10, PPP1CB, TNKS2, NRG1, GADD45A, GNA13, CLCN7, SLK, AP3D1, TANC1, RIOK3, SLC7A1, DSTN, SLC16A3, FAM193B, NOL4L, PLS3, TRMT1, CHMP4B, CCNI, DVL1, HSF1, PPP1R15A, KLF10, PKN3, MAPK12, MICAL1, DUSP1, TRIO, FGFR1, SERPINE2, PRRC2A, ZBTB17, GABARAPL1, LTBR, SMURF2, NR1D2, CASP3, GAB2
Column: Table2.XLSX-WGCNA_Modules-Turquoise
Caption: Click here for additional data file

Genes (1676): SELENOF, ANP32A, PSMD1, KIF23, G3BP1, SLC1A5, NUCKS1, CCNJ, KDR, GSDMD, CDCA7L, DAG1, PKD2, SVIL, UBE4A, ATP5MK, TMED9, YIPF5, CIRBP, MANBAL, ID1, IFITM1, ATP5IF1, CCNA2, TJP1, MATR3, LSM4, SRP68, EDEM2, ADAM10, MDH2, CSE1L, FN3KRP, MUL1, TRRAP, GBP2, POFUT1, INTS15, PIR, GNPDA1, SDHA, AAAS, UBL7, CCDC80, ALG3, NRDC, CLTC, IKBIP, ARL5A, EMC1, PARVA, MCU, DERA, EIF2B5, RPL7L1, STMN1, DYNC1H1, MCMBP, EIF4EBP2, INAFM2, OSBPL9, SQLE, USP5, SNAPIN, CSNK2A3, PTPN1, CFH, GNAQ, LAPTM5, SAP130, SULT1B1, MBOAT7, ZDHHC20, WDR18, TXNDC11, SRPX, REXO2, PLSCR1, TMX2, SNX6, TNFRSF21, AIFM1, ERI3, GTF3A, TNPO3, VAMP7, TMCO1, DPYSL2, KIF5B, POP7, HSPD1, ATOH8, IMPDH2, MDM2, G6PC3, BGN, MAGEH1, DIPK1B, VCL, SCAMP2, HYOU1, AHNAK, SCAMP3, SCD5, LEPROT, SNAP23, RAB1A, CASP2, CDC25B, HECTD1, NABP2, FH, SCAMP1, HARS2, PSMB2, PPP1R16B, TMEM263, SRPRA, PSMD12, JAGN1, ERP29, PREB, PRPF6, YLPM1, KPNA6, UBE2T, TPGS2, FAM124B, GYS1, MATCAP1, LMNB2, MTDH, ATP6V0E1, GLT8D1, CNOT1, BCAP31, IQGAP3, AURKA, PCM1, BPNT2, CUL4B, WDR11, ARHGAP29, MKNK2, IGFBP7, ZNF146, VDAC3, VPS72, MVP, MFNG, DESI2, SMARCAD1, THRAP3, C5orf15, PSMA3, GAR1, TRIM22, ALAS1, UBE2L6, SH3PXD2B, NPM3, PKM, COPB2, ADAM9, VCP, TAL1, FAM114A1, CTCF, CTR9, CTSB, PRKAG1, RAB5B, PROCR, LRPAP1, TNFRSF1B, BCLAF1, MARCKSL1, SND1, UBQLN2, EXTL2, IFITM2, NDUFAB1, NT5DC2, TUBB4B, ATP11C, ARCN1, DOCK1, PSMD6, C1GALT1C1, GGH, MEA1, STEAP1, MPDU1, AARS1, RRM1, ENSA, CENPU, KCTD17, NDUFAF3, YIPF2, PRDX6, SNRPC, FES, MGARP, RARS2, MRPL41, HNRNPM, MZT1, EIF5AL1, YME1L1, SEC23A, NFYA, LTBP2, CYB561, ANAPC13, TLR4, NCBP2, CPSF7, TMEM109, CALR, SULF2, SELENON, TST, MRPL43, ACSM3, ZMPSTE24, GLIPR2, NOLC1, MYH10, OXA1L, LAP3, CPT1A, CHST12, GTF3C1, XPA, EXT2, SF3B4, TLE5, IRF3, DAP, TRAM2, TGM2, EPAS1, FKBP14, PSMC3, TMEM181, H2AZ2, ABHD12, FKBP9, DLD, PIGT, TUBA1A, ARF3, MCM6, SIL1, CAVIN1, AP3M1, TRAPPC1, ALDH1A1, TSLIG3A, HJURP, GALNT2, CAPG, PLPP5, DCAF16, HSPG2, PAPSS2, ASH2L, CKAP5, CDC123, FKBP4, DNAJC10, COPS3, MLF2, APP, NCSTN, SLC40A1, PFDN1, KLHL13, FKBP3, STT3A, ANPEP, SLC35A4, AKT1S1, EMC7, ATP5F1B, RBBP7, PDIA5, RFK, CCT7, ANXA6, XRCC5, SMARCA5, EIF4A3, AZIN1, GSS, PTBP1, MAGOH, TSPAN6, MARCHF2, LUZP1, ARHGDIA, ERAL1, PAM, PRELID3B, DNAJC3, ARL6IP1, CCT3, UTP3, VPS35, NUDT4, IWS1, GSN, MRPS26, EMC3, COL4A2, TRMT112, TIPRL, TPRKB, LBR, TWSG1, GIMAP7, POLR2B, NBN, SLC38A10, SPR, SMC3, EZR, POLD2, EIF2B1, CDC50A, DHX15, GLB1, MRPS35, ABLIM1, MZT2A, TMEM106C, IQGAP1, PAFAH1B3, DTYMK, ABCF2, CNP, GRB2, RNF167, SEC31A, SKIC3, SMPD4, RPP25L, CCT6A, H2AJ, AK2, PA2G4, NDUFS2, NCBP1, CAPZA1, ODF2, MRPL54, CHID1, DCPH1, SDF2L1, MMP2, NIPSNAP1, FAR2, DOCK9, NCOA5, MBD2, SYT11, RARS1, TRAM1, DCTPP1, TYMS, DHCR7, PPT1, LIMA1, TACC3, ACTR1A, AHCY, ENOPH1, TSPYL1, TUBG2, ECE1, STAT1, SURF4, TMEM230, RALBP1, PJA2, P4HB, ACP1, PEBP1, LMBRD1, APEH, LRP10, FRG1, DCTN1, ADGRG6, MRPL16, RNF6, TLN1, PAPSS1, COMMD7, OXCT1, ARMC1, ALKBH7, AGTRAP, HSD17B4, UBP1, RDH11, PSME3, TMEM50A, LPCAT1, GNPAT, BRMS1, ZMYND8, ZCRB1, MIMS2, SEC63, SMG7, GPSM3, ERLEC1, RAB1B, HNRNPAB, DAP3, CSRP1, ST3GAL1, NOP58, GCN1, SLC27A4, TSN, NHP2, SEPTIN7, TFDP1, SMARCB1, SMARCC2, GSR, TMEM167A, KDM1A, CPSF3, HOXA5, PCYOX1, GDF6, SNRNP40, RTF2, ATAD3A, TDP2, SELP, USP14, DNM1L, REEP5, PRELID1, PNN, C1orf54, CLPTM1, UBE2Q1, EI24, ARPP19, PBDC1, KIFBP, EIF5, FSTL1, HSPA5, BICD2, PALMD, PGRMC2, TELO2, PRPF8, PRR13, PRDX3, CD109, SCAND1, MAPKAP1, GGCT, PI4KB, SFPQ, IGFBP4, MCM5, MMADHC, PRKACB, MPHOSPH10, UBA1, AP1B1, CDK1, RTL8B, TOR1A, ANAPC5, TFRC, COX7A1, MPZL1, CHST14, SKI, PSMA4, OSGIN2, UBE2N, ARL1, SIRPA, WFS1, ATF6B, GCLM, MAGED2, UBXN4, OGDH, COL4A1, UBAC1, SERP1, RPN1, TMEM214, MEPCE, NUAK1, NOL7, CAND1, ZNF609, PHF19, MSRB3, PIN1, RCN1, TRMT10C, TUG1, ORMDL1, SLC25A1, ADD1, NFE2L1, PRKACA, ARL4A, NAGA, ANXA11, CIAO1, C6orf62, UBE3C, DEK, GORASP2, SRSF10, GOPC, USP1, TPM3, TMEM60, MBD4, UBTF, EIF2S1, PPP1R8, TMEM9B, XPO7, RETSAT, HEXIM1, RARB, GALE, ELAVL1, NUDT21, MALL, EID1, GLMP, DNAJB11, MRPL55, GFPT1, TARBP2, SEPTIN10, NDUFAF8, COXFA4, COLEC12, UTRN, CCNB2, TPX2, BUD31, DDX6, YWHAH, SSR2, ZDHHC16, SEC23B, TMEM126A, TMEM43, PBXIP1, RBM14, METAP1, JOSD2, TRAPPC3, SYNGR2, MCM2, TUBG1, NMT1, SMAD6, KDELR2, BCAS2, RPN2, CDK2AP2, ETF1, CALU, MLH1, TBCC, MRPS10, CDC20, IFI16, RNF187, RNASE1, MED1, CHD8, PTGES2, GOLIM4, C17orf58, DOLK, ACTR2, FLRT2, RPS6KA2, DCTD, PLK1, SELENOT, TXNDC9, ETFA, ARMCX6, GBP1, MBTPS1, INCENP, SRP54, HOXA9, BTBD2, GTF2A2, ADGRL2, OSTF1, COPS7A, HTRA1, DYSF, HNRNPUL1, EIF2S3B, KLHL20, DBNL, PBK, ERLIN1, PSMD5, UGGT1, SCP2, SH2D3C, GTF3C5, TCN2, DKC1, CTSL, MRPL39, NAA20, MRPL34, PHAX, CKAP2, JUP, RAI2, TGOLN2, GOT2, AATF, SF3A3, CDC42BPB, MKRN2, HDAC1, SGCB, TMEM185B, MLEC, FAM91A1, NDUFA12, ZMYND19, RFXANK, PFKM, MRPL52, ZWINT, AP1S1, MRPS16, NAXE, HACD3, CHPF2, TM9SF2, TMEM258, CDC5L, LSM2, HNRNPF, NUDT9, EFEMP1, TMED4, SIGMAR1, RHBDD2, UBE2L3, LAPTM4B, MINPP1, SPOCK1, CCNB1, NDUFA10, MRPS21, L3MBTL3, BAG3, OCIAD1, MCRS1, SPTLC1, RBM12, BLMH, TOR1B, SRSF5, GNB4, ERF, ACLY, MTX2, TJP2, TIPARP, CALM1, SEL1L3, PSMC2, GMPR2, NPTN, TMEM39A, POLE3, TNS2, MOB1A, MTREX, SF3A1, HSP90AB1, UBLCP1, RAMACL, CHD1L, BZW2, UGP2, LSM10, MRPL11, GALNT10, SMARCA2, DPP3, SRPRB, ITPR2, PRPF31, TAOK2, CENPX, SSRP1, AP3B1, COA3, HSPA8, NOP56, SPTBN1, GANAB, TMBIM6, HNRNPK, DNTTIP1, PTGFRN, CWC15, ATRAID, ARID1A, ZMAT3, CRELD2, TIMM17A, ELOVL1, MMP1, NCAPH2, GFUS, MLLT11, MTA2, DNAJC11, APEX2, MICOS13, PPP6R3, TTC1, SDF2, PPWD1, ODC1, ACTB, TP53INP1, PFAS, FBXO7, AKR7A2, SEC22B, UQCRC2, TMEM14A, FEN1, DHCR24, DDX3X, CFAP20, NAA38, STT3B, P3H4, SMAD9, PARL, ATP5MC1, PLEKHJ1, LGALS9, SLC2A4RG, TP53I11, POGLUT3, TIMCC, VOPP1, THYN1, GRHPR, HTATSF1, CMAS, PSMD7, EPB41, DUSP23, FILIP1L, DCAF7, CCT4, ALDH2, MED8, HEG1, IMMT, NPC2, SNX17, CANX, G3BP2, PLAA, KIF2C, PPP5C, APLP2, SLFN11, GNS, PREP, CUL2, STARD7, SRP72, UBE2A, RTF1, PDIA3, MRPL20, ATP2C1, SPCS3, FUBP3, GTF2B, GLIPR1, CIAO2A, ARHGDIB, SCPEP1, TM7SF3, SEL1L, YWHAQ, PITRM1, MOAP1, PTPRA, HSPH1, MRPL35, LCAT, DNPH1, PON2, AP1G1, TOPBP1, BMX, ASNSD1, FASTK, SUPT6H, MRPL44, ARHGAP1, MCTS1, EXOC6, DNAJC13, FLOT2, FLNB, GUCD1, PRXL2A, SEC61A1, GSTK1, RPS19BP1, PCBD1, DPCD, TPD52L2, SOX18, PRRC1, SPCS1, ATP5PF, API5, NUP205, P3H1, TCEAL8, CDCA8, GLTP, CIAPIN1, BTBD10, CTSA, PLAAT3, LDOC1, TRIAP1, SEPTIN2, C6orf120, FAM32A, ELK4, MDH1, RRBP1, MCM3, GORASP1, ADNP, XPC, SUMO3, CTNNBL1, PARP4, MICU1, GYG1, CYB5B, RPS6KA3, DNAJA1, EPRS1, PMVK, ADAMTS7, PDIA4, EHD2, KDELR3, NYNRIN, COASY, ADAR, SCARA3, EIF4G3, MPV17, PLD3, TIMP2, SNRK, NFE2L2, UBE2C, FAF2, ANXA7, YIF1A, TSPAN9, EXOC1, TNRC6A, YIPF3, XPOT, CEP55, AURKB, DYNLT1, SNX7, PRPS2, PPP1R10, PARVB, MED24, IDH1, SRA1, TIMMDC1, TXLNA, ACP2, MRTO4, TMX3, THBS1, COG4, CALCRL, CPPED1, TMX1, SACK1D, DHX30, ATP5F1C, AP2B1, DDX24, HNRNPA0, HMGB1, KCTD20, CHMP2B, NSDHL, RPA2, NRSN2, DEPP1, CENPF, LDHB, MRPL45, TMEM203, NEXN, LY6E, ART4, THUMPD1, NCAPD2, ALG2, EOGT, PEF1, MRPS18B, GBA1, REEP4, IDH3B, SAR1A, ELP5, CNIH4, SMARCD2, HSPA13, BMAL2, HNRNPH2, SEC23IP, VAMP5, URM1, DESI1, FLOT1, SLC39A1, ATP11A, CDK4, RPIA, CKAP4, NDRG3, GIMAP2, CD40, OAT, TRUB2, PITHD1, KRCC1, SCD, COL5A1, ATP6AP2, POLR2C, SRSF3, PDCL, GLRX5, SMC2, ELAC2, PTGR1, PAICS, COL12A1, LMAN1, MRPL28, MCFD2, WDR5, HMGB3, MRPL10, ARHGAP18, XRCC6, MYD88, DDX46, SERPINH1, SF3B3, UQCRC1, P3H3, MANF, NCOA4, FTSJ3, ABI3, NDUFB2, USP9X, PHLDA3, MAT2A, UTP11, RER1, UBE2G1, GALNT7, NCAPG2, KDM4A, SEPTIN8, SPTAN1, SON, MRPL58, PTPA, FDFT1, SYNCRIP, ATP5MG, TAF11, SNCA, DNPEP, CHD4, LMAN2, ARPC5L, SCAP, WASHC2A, GGT5, SERPINB9, HADHA, PIP5K1A, PFDN6, APMAP, ARL2, PSMD10, DDX1, TBCD, NACC2, PPIH, VAMP3, SSNA1, HIP1R, REXO4, SHCBP1, GPR107, MRPL36, VWF, KIF11, PCNA, ARPC5, TUSC2, KIDINS220, DLGAP5, KIFC1, COX7A2, MTCH2, H2AX, ATP1B1, RAB34, FUCA2, RAB14, SLC25A11, SHISA4, CCDC71L, ARSA, SMPD1, AP2M1, IARS1, HARS1, SUMF2, EXOSC10, SNX2, TCTN3, LGMN, CASP6, PITPNA, SNRPE, CTPS1, SPARC, KPNA2, DNAJB12, EIF2AK1, NRAS, ARMCX2, MTMR10, PPP1R11, CANT1, GLG1, KCTD12, GASK1B, YPEL2, FOXM1, ZNF622, CAPRIN1, SLC41A3, LAMP1, CCDC137, ATP2A2, BLOC1S6, CYP1B1, SLC35B2, CAVIN3, MAGED1, NBEAL2, ITGA6, XPO1, JAM3, DAZAP2, DIPK2B, ATF6, TMEM39B, CACYBP, SH3BP4, ACTR1B, AK3, CHP1, CAT, SLC71A2, PAK1IP1, CLSTN1, MRPS7, MARVELD1, PEX11B, SLC44A2, FTSJ1, NIPA2, CCN2, TP53, ENY2, SCAF11, SSR3, PGRMC1, TRAPPC6A, ANKRD40, MPZL2, NOC2L, PLBD2, ATP6V1A, HSPA4, GART, PDIA6, NUP153, CNOT8, CRIM1, PDZD11, TUBB, NUSAP1, COL8A1, POLR2A, SNX1, PRC1, TSPAN18, PPP2R5D, MYH9, NRP1, GRN, YKT6, LEO1, DNAJC8, VPS4B, DYNLL1, SRSF1, PLRG1, SMARCA1, TIMM23, EDC3, GATA3, STAT2, KTN1, NMT2, CEMIP2, SRSF6, PRKAR1A, FKBP10, DPY30, EIF4G1, GUSB, MRPL17, OAZ2, IGF2R, BEX4, PIGS, TMEM208, CLNS1A, RRP9, ARL6IP5, SH3TC1, PSMD14, B4GAT1, ZMYM4, ALDH9A1, STXBP1, CD93, UBA3, HUWE1, RRM2, HCFC1, POLR3C, ACTL6A, LARP1, NDUFS6, PRKDC, CMTM6, DDX5, NDUFAF1, WDR6, PTDSS1, RTN3, MELK, CNIH1, TMEM245, ACO1, ALDH18A1, SEPHS2, PPIL1, EIF4E2, MDFI, USF1, ATL3, FAM171A1, NFE2L3, PDE3A, NFIB, REEP3, NDUFB1, DHX29, USP22, TMED10, SPTSSA, MRPS15, ARFIP2, SLC35F6, DCHS1, UPF1, CDCA4, GOLM1, HM13, SERINC3, PBRM1, PNRC2, CAD, WBP11, PCYT1A, OSBP, GHITM, WASHC5, DYNC2I2, TMEM248, ICAM2, CAP1, SORBS3, SFT2D2, FDPS, KPNA3, DHX9, PECAM1, ISOC1, TRIM26, TRIM25, BRD8, TOP2A, DRG1, TPP1, PSME3IP1, RNPEP, MRPL3, MRPS34, WNK1, MBD1, ARID5B, SSR1, RGS5, PRMT2, ATP6AP1, PAPOLA, SNRPB2, CETN2, ECSCR, RECQL, MFN2, CTSC, GJA4, EFCAB14, IL13RA1, HNRNPA3, BIRC5, KPNB1, ERP44, FN1, SRRT, TCP1, NUFIP2, ALCAM, BMP4, HMGN2, SDF4, CAPZA2, HTR1B, EBP, LASP1, PCDH10, MTCL1, EPHX1, BTG2, HMGN4, ATAD2, RAD21, TUBA1B, TXNDC12, MAGT1, MRPL18, HSPA9, DDB1, CGNL1, PGD, TEX261, NDUFS3, UBAP2L, GDI2, VAMP2, MMRN2, TUBA1C, NUP188, CTNND1, FZD4, ABI3BP, USP39, SCARB2, UBB, NBDY, C1QBP, HEY1, YWHAB, NID1, NTN4, APLN, PSMG1, ZNF664, HMCN1, CBX1, SLC61A1, TSPYL4, DENR, NOS3, CNTNAP1, DERL1, NUP98, ATP2B4, ID3, DNAJB4, TRIM5, GOLPH3L, EAPP, SLTM, CNOT9, MSMO1, IPO9, NRARP, UNC50, FARSB, LAMC1, BUB1B, BLVRA, ATRN, MRPL57, CDH11, CMTR1, SLC39A7, FAM168B, MRPL21, DDX42, AHNAK2, PRAG1, CPD, LPCAT2, MKI67, APEX1, PEPD, SYPL1, ARAF, ACTR10, NARS1, ATP5F1A, GALNT1, SNRNP200, MRFAP1, SPART, PRKCSH, GIMAP4, UBE2S, AIMP2, RBMX, HACL2, POLR2K, PUM3, NRP2, GLCE, LAMP2, WLS, DPM1, PRDX4, POLR3GL, UBE2H, GDE1, GATA2, SNX12, APOL2, TM9SF4, PFN2, BMP1, KHDRBS1, MAPK3, NRGN, SLIRP, NCEH1, EFNA4, ECHS1, HNRNPR, PERP, ENC1, GIMAP8, RNF144B, SH3D19, GBF1, FUBP1, SRP9, RBBP4, IGBP1, BLOC1S2, OS9, TAF9, NISCH, NAP1L4, UHMK1, VBP1, CITED2, PIK3C2A, PSAT1, SLC20A1, RPA1, ZFAND6, TRIM8, NACC1, COPS4, NOC4L, BUB3, KDM3B, AHCYL1, PRPF19, SETD7, TFG, UBR7, MEN1, GMPR, ANKRD52, HNRNPD, TOP1, UBE2D2, NES, LMNB1, LIPA, GPX8, SAE1, PPP1CC, BCLAF1P2, WASF3, PHACTR4, TMED7, CHMP2A, RSU1, NDN, LARP4, IARS2, MFAP1, TRA2B, RACGAP1, LAPTM4A, CXXC1, MRPS18A, DBI, GBP4, ERAP1, CCT8, RRP36, MAPK14, ECD, KIF22, CUEDC2, SDHB, CHTF8, TACC1, ESD, NNT, ANLN, CASP4, CCDC47, HSPA1B, BCS1L, WASHC2C, KCTD10, CDR2, TNFSF10, USO1, M6PR, MRFAP1L1, TOMM20, TSC2, MCM4, PRPS1, MYDGF, F11R, USP11, MAP4K2, F2R, PAK2, ZNF362, CLN6, CLDN11, RGS4, MTIF3, RRAGA, FKBP7, EXOSC8, CNN2, RRP1B, RFC2, NUP85, NNAT, NCAPG, NT5E, FBN1, EFTUD2, PPIF, FLNA, SCCPDH, SEC24D, ACTN4, TOP2B, MANSC1, THBD, GPAA1, GIMAP6, CNOT11, SEC11A, PRKAA1, NASP, PACSIN2, POLDIP2, DDOST, SRPX2, PPP6C, IP6K1, PSPC1, RHOBTB1, ZNF521, EFNB2, PDCD11, LTBP1, CSTF2, RANBP1, RNH1, MOGS, PKN2, KIF20A, TP53I3, RBMS2, GOT1, FASN, NAA40, HYAL2, PSMC5, ATP5MC3, XRN2, GOLGA5, YIF1B, PTTG1, TMEM98, RALB, VPS29, UQCRFS1, ZDHHC5, PPP1R7, SLC35B3, WDR46, HIGD1A, CLCN3, SLC39A9, SMC1A, TMED2, NDUFA8, RBFOX2, PSMF1, LRRC40, MAN1B1, DNMT1, ZNF106, ACO2, COPG1, TPP2, HADHB, NAGK, PHF5A, ZDHHC6, NR2F2, YTHDF1, ICMT, ISCU, HGSNAT, ZCCHC17, LTA4H, SUPT16H, HSP90B1, ID2, PARP1, ATP5PD, BAMBI, LRP5, SEPHS1, GTF3C6, SELENOH, DUT, LMO2, SPDL1, CAVIN2, ATP1A1, UGDH, CALM3, CDC42BPA, ARHGAP11A, DPY19L1, C8orf33, SP1, NPLOC4, CLEC14A, PYGB, ABCF3, SMC4, NKIRAS2, REX1BD, SEC24C, GLYR1, CABLES1, SNRPF, BAZ1B, PRP4K, PPA1, ESYT1, SPTLC2, JKAMP, PDCD4, CFI, CD164, PSMA5, KIF18B, DAB2, EMC4, NUDT2, ITGB1, POLR2G, YARS2, JTB, TSR2, ERCC2, BMS1, CD320, SLC38A2, TMEM255B
Column: Table2.XLSX-WGCNA_Modules-Blue
Caption: Click here for additional data file

Paper: PMC9722774 (part 1 of 2)
